Source: Rummagene, which extracts columns of genes from supplementary tables. Genes are given as human symbols even where the study used another organism, and not in the table's order.

Genes (6): CD68 CCL2 IL6 IL4 IL10 TNF
Column: 41467_2020_16756_MOESM3_ESM.xlsx-Supplemental_Figure_9-Unnamed_1

Paper: PMC7293267
